Paper: PMC3823263
Gene lists read by software from the paper's tables and supplementary files (Rummagene). Names were converted to human gene symbols, whatever the organism studied; row order is not kept.

Column: jcmm0011-0868.nxml--Gene
Caption: the following culture period. No significant differences between AdvIL-10- and AdAAT-transduced islets were detected. **Table 2**  Cy5/Cy3 ratios of the most prominent cDNAs showing opposite gene expression regulations between BB/OK rat islets harvested at 24 hrs and at 96 hrs after transduction, respectively24 hrsC1QACCL2CD9CSPG2–1CTGFOPNPA21PAP2
Genes (5): C1QA CCL2 CCN2 CD9 SPP1
